Gene lists read by software from the paper's tables and supplementary files (Rummagene). Names were converted to human gene symbols, whatever the organism studied; row order is not kept.

Genes (10): CHN2, KDM6B, MEF2D, SPSB4, HR, DUSP15, GALR3, ANK2, HCN2, HECTD4
Column: JCLA-35-e24054.nxml--Gene_name
Caption: microarray was conducted using plasma samples from 10 GC cases, including 5 cases with T**3**  Top 10 differently expressed genes (case 2 vs. case 1)KDM6BGALR3HCN2SPSB4HECTD4ANK2DUSP15CHN2HRMEF2D

Paper: PMC8649374
